Source: Rummagene, which extracts columns of genes from supplementary tables. Genes are given as human symbols even where the study used another organism, and not in the table's order.

Genes (17): WDR77, NUP153, SLC6A14, SEH1L, KPNA2, STAG1, RAE1, NCBP2, PIAS1, HSBP1, GTF2F2, NUP58, COL1A2, SRSF6, DYNC1I2, AGO3, NUP98
Column: 41598_2023_28078_MOESM6_ESM.xlsx-S6C_GSEA_Clusters-Unnamed_2
Caption: cells. 184 and 78 enriched pathways were identified at p < 0.05 (Supplementary Data **S6**)  Supplementary Information 6

Genes (21): HSPA4L, EIF2AK2, COL4A1, NUP153, ITGA11, SRSF1, RBBP4, SNUPN, RPP21, SLC6A20, TNC, BGN, NUP133, SUMO1, LAMA4, CBX5, NUP58, COL15A1, TSN, PHC3, VPS37A
Column: 41598_2023_28078_MOESM6_ESM.xlsx-S6C_GSEA_Clusters-Unnamed_3
Caption: cells. 184 and 78 enriched pathways were identified at p < 0.05 (Supplementary Data **S6**)  Supplementary Information 6

Genes (24): POP5, PHC1, HEPH, LAMA4, SUMO1, COL8A1, CCNB1, ADAMTS2, MMP2, CHTOP, NUP58, NUP153, COL15A1, PHAX, NUP50, VPS36, CREB1, COL4A2, RAN, PHC3, COL4A1, COL3A1, HSPA9, SEH1L
Column: 41598_2023_28078_MOESM6_ESM.xlsx-S6C_GSEA_Clusters-Unnamed_4
Caption: cells. 184 and 78 enriched pathways were identified at p < 0.05 (Supplementary Data **S6**)  Supplementary Information 6

Genes (23): SLC40A1, RAE1, COL8A1, ELN, COL6A3, ADAMTS2, NUP205, NUP153, PIAS2, RPP40, HNRNPC, SRSF7, YWHAE, EED, SMN1, NUP50, COL1A1, SPP1, COL17A1, TNC, RAN, TSNAX, NUP58
Column: 41598_2023_28078_MOESM6_ESM.xlsx-S6C_GSEA_Clusters-Unnamed_5
Caption: cells. 184 and 78 enriched pathways were identified at p < 0.05 (Supplementary Data **S6**)  Supplementary Information 6

Genes (22): NUP153, COL8A1, PRKRA, NUP58, SLC4A4, TLL2, ITGA11, SEH1L, NUP88, NUP205, NCBP2, COL5A2, WDR33, NUP50, NUP54, CHMP3, COL6A3, SUMO1, DCN, CBX1, COL17A1, COL4A2
Column: 41598_2023_28078_MOESM6_ESM.xlsx-S6C_GSEA_Clusters-Unnamed_6
Caption: cells. 184 and 78 enriched pathways were identified at p < 0.05 (Supplementary Data **S6**)  Supplementary Information 6

Genes (22): NUP153, NUP88, SLC5A1, COL17A1, NUP54, COL4A1, COL3A1, NUP205, LAMA4, MMP7, SEH1L, RAE1, HNRNPK, NSMCE4A, SUMO1, COL4A6, COL6A3, CHMP2B, TDRD12, NUP58, TNPO1, COL5A3
Column: 41598_2023_28078_MOESM6_ESM.xlsx-S6C_GSEA_Clusters-Unnamed_7
Caption: cells. 184 and 78 enriched pathways were identified at p < 0.05 (Supplementary Data **S6**)  Supplementary Information 6

Genes (23): COL4A2, ATM, PPP2CA, KPNA1, NUP58, RAE1, LOXL1, HNRNPK, COL11A1, NUP35, TNC, SPP1, SLC7A7, NUP54, NUP153, NUP88, COL4A1, MMP2, TOP1, PIAS2, RAN, MMP7, BRCA1
Column: 41598_2023_28078_MOESM6_ESM.xlsx-S6C_GSEA_Clusters-Unnamed_8
Caption: cells. 184 and 78 enriched pathways were identified at p < 0.05 (Supplementary Data **S6**)  Supplementary Information 6

Genes (24): NUP50, FYTTD1, COL4A1, NUP58, PHC3, TSLIG1, NCBP1, PIWIL4, PIAS2, ADAMTS14, ADAMTS4, NUP35, COL4A2, DYNC1LI1, COL8A2, ACAN, NUP160, NUP54, SLC26A3, ELN, PCNA, COL1A1, CCNB2, TGS1
Column: 41598_2023_28078_MOESM6_ESM.xlsx-S6C_GSEA_Clusters-Unnamed_9
Caption: cells. 184 and 78 enriched pathways were identified at p < 0.05 (Supplementary Data **S6**)  Supplementary Information 6

Genes (24): NUP35, NUP205, SPARC, COL5A2, TNPO1, EIF4E, TDRKH, COL4A2, NUP153, LUM, AVPR2, COL8A1, ADAMTS14, NUP160, NUP54, NUP50, NSMCE2, NUP155, SMN2, KPNA1, SRSF3, COL3A1, COL6A3, COL8A2
Column: 41598_2023_28078_MOESM6_ESM.xlsx-S6C_GSEA_Clusters-Unnamed_10
Caption: cells. 184 and 78 enriched pathways were identified at p < 0.05 (Supplementary Data **S6**)  Supplementary Information 6

Genes (26): GEMIN2, COL4A2, NUP155, NPM1, TPR, KPNA5, TOPORS, MMP14, COL17A1, NCBP2, HSPG2, COL8A2, DCN, CCNB2, COL3A1, SLC17A8, NUP88, AGO4, NUP35, NUP50, AHCTF1, COMP, NUP160, COL11A1, NUP58, NUP205
Column: 41598_2023_28078_MOESM6_ESM.xlsx-S6C_GSEA_Clusters-Unnamed_11
Caption: cells. 184 and 78 enriched pathways were identified at p < 0.05 (Supplementary Data **S6**)  Supplementary Information 6

Genes (23): NUP37, LUM, SPP1, COL3A1, NUP50, MMP7, NUP54, COL1A1, NUP160, XPO1, NUP88, COL11A1, CHMP2B, SUMO1, COL8A2, AVPR1A, DMD, HSPH1, NUP205, NUP35, TPR, NUP155, NUP153
Column: 41598_2023_28078_MOESM6_ESM.xlsx-S6C_GSEA_Clusters-Unnamed_12
Caption: cells. 184 and 78 enriched pathways were identified at p < 0.05 (Supplementary Data **S6**)  Supplementary Information 6

Genes (26): COL1A1, COMP, MMP12, COL11A1, TPR, SLC6A19, NUP37, COL4A1, NUP88, XPO1, NUP50, NUP107, NUP160, NUP155, COL3A1, COL5A2, NEK7, BMI1, NUP54, COL5A3, MFAP4, NUP58, CPSF2, NUP205, RANBP2, TDG
Column: 41598_2023_28078_MOESM6_ESM.xlsx-S6C_GSEA_Clusters-Unnamed_13
Caption: cells. 184 and 78 enriched pathways were identified at p < 0.05 (Supplementary Data **S6**)  Supplementary Information 6

Genes (27): SLC3A1, ACAN, NDC1, RANBP2, COL21A1, KPNA4, NUP88, POLR2K, TPR, NUP50, PTGES3, RAN, NUP107, COL5A2, NUP205, NUP37, HDAC2, COL1A1, COL11A1, EZH2, ADAMTS4, NUP155, LAMA2, COL3A1, NUP54, GEMIN6, TSEN15
Column: 41598_2023_28078_MOESM6_ESM.xlsx-S6C_GSEA_Clusters-Unnamed_14
Caption: cells. 184 and 78 enriched pathways were identified at p < 0.05 (Supplementary Data **S6**)  Supplementary Information 6

Genes (23): NUP155, COL5A2, NUP35, NUP54, COL11A1, VWF, COL5A3, COL6A3, NUP88, TPR, VPS37D, NUP107, AHCTF1, RANBP2, XPO5, NUP205, LAMB1, COL1A1, COL4A2, NUP37, NDC1, TSLIG2, CTSS
Column: 41598_2023_28078_MOESM6_ESM.xlsx-S6C_GSEA_Clusters-Unnamed_15
Caption: cells. 184 and 78 enriched pathways were identified at p < 0.05 (Supplementary Data **S6**)  Supplementary Information 6

Genes (23): NUP37, COL1A1, NUP160, DCN, COL6A1, NUP50, NDC1, SIRT1, COL5A2, NUP88, BMI1, NUP54, NUP35, COL21A1, TOP2B, RANBP2, KPNA3, MMP14, COL4A6, RPP30, POLR2B, NUP107, TLL2
Column: 41598_2023_28078_MOESM6_ESM.xlsx-S6C_GSEA_Clusters-Unnamed_16
Caption: cells. 184 and 78 enriched pathways were identified at p < 0.05 (Supplementary Data **S6**)  Supplementary Information 6

Genes (25): BMI1, RANBP2, NUP54, COL6A2, TPR, COL5A2, MMP7, LAMB3, IPO8, TRNT1, TLL2, NUP205, VRK1, STAG2, ITGB1, GEMIN8, NUP107, NDC1, NUP155, TUBB8, NUP160, HSPG2, COL21A1, CAPN6, COL5A3
Column: 41598_2023_28078_MOESM6_ESM.xlsx-S6C_GSEA_Clusters-Unnamed_17
Caption: cells. 184 and 78 enriched pathways were identified at p < 0.05 (Supplementary Data **S6**)  Supplementary Information 6

Genes (22): NDC1, CDK1, NUP155, COL6A1, CPSF3, COL5A3, NUP37, CAPN3, TOP2A, TPR, NUP107, COL4A1, FMOD, NUP88, NUP35, NCBP1, HSPA14, SPAST, EID3, ICAM4, CTSS, COL4A6
Column: 41598_2023_28078_MOESM6_ESM.xlsx-S6C_GSEA_Clusters-Unnamed_18
Caption: cells. 184 and 78 enriched pathways were identified at p < 0.05 (Supplementary Data **S6**)  Supplementary Information 6

Genes (24): MMP9, TBL1XR1, TNC, TSEN2, TLL2, TPR, DDX20, COL8A2, NUP54, RAD21, VCAM1, RANBP2, U2AF1, COL14A1, NUP37, NUP160, COL6A1, LBR, BAG1, NUP107, TNXB, NDC1, CDK1, MMP8
Column: 41598_2023_28078_MOESM6_ESM.xlsx-S6C_GSEA_Clusters-Unnamed_19
Caption: cells. 184 and 78 enriched pathways were identified at p < 0.05 (Supplementary Data **S6**)  Supplementary Information 6

Genes (19): COL5A3, NUP107, COL13A1, NUP37, ACAN, NUP155, ADAMTS3, TPR, VRK1, NUP160, COL6A1, ITGA9, MMP12, RNF2, NDC1, NUP35, HENMT1, COL6A2, EIF4E
Column: 41598_2023_28078_MOESM6_ESM.xlsx-S6C_GSEA_Clusters-Unnamed_20
Caption: cells. 184 and 78 enriched pathways were identified at p < 0.05 (Supplementary Data **S6**)  Supplementary Information 6

Genes (19): PRKCB, COL3A1, MMP9, SPARC, P3H2, NUP155, PECAM1, CLNS1A, NUP160, TPR, NUP35, NUP107, COL4A6, HSP90AA1, SERPINE1, RANBP2, NUP37, NDC1, COL6A1
Column: 41598_2023_28078_MOESM6_ESM.xlsx-S6C_GSEA_Clusters-Unnamed_21
Caption: cells. 184 and 78 enriched pathways were identified at p < 0.05 (Supplementary Data **S6**)  Supplementary Information 6

Genes (17): HSPA6, XPOT, TUBA3C, ADAMTS14, KPNA7, NUP155, ADAMTS3, COL11A1, NUP107, NUP160, LOXL1, COL6A2, SUZ12, NUP37, SRSF11, COL5A3, TUBB8
Column: 41598_2023_28078_MOESM6_ESM.xlsx-S6C_GSEA_Clusters-Unnamed_22
Caption: cells. 184 and 78 enriched pathways were identified at p < 0.05 (Supplementary Data **S6**)  Supplementary Information 6

Genes (17): SNRPG, CDK1, NUP107, DMP1, COL14A1, SLU7, COL6A1, P3H2, COL4A6, COL4A2, RNF2, NDC1, NUP155, TPR, RPA3, RANBP2, COL1A1
Column: 41598_2023_28078_MOESM6_ESM.xlsx-S6C_GSEA_Clusters-Unnamed_23
Caption: cells. 184 and 78 enriched pathways were identified at p < 0.05 (Supplementary Data **S6**)  Supplementary Information 6

Genes (16): COL5A2, ITGA4, DICER1, MATN1, NUP160, SUZ12, WRN, TPR, COL14A1, LAMB3, MMP9, RANBP2, LUM, DDX1, NDC1, NUP155
Column: 41598_2023_28078_MOESM6_ESM.xlsx-S6C_GSEA_Clusters-Unnamed_24
Caption: cells. 184 and 78 enriched pathways were identified at p < 0.05 (Supplementary Data **S6**)  Supplementary Information 6

Genes (14): NUP107, CTSS, TPR, HSP90AA1, RBBP7, THOC1, TUBB2B, DNAJC2, COL13A1, COL6A2, P3H3, NUP37, COL6A1, MMP14
Column: 41598_2023_28078_MOESM6_ESM.xlsx-S6C_GSEA_Clusters-Unnamed_25
Caption: cells. 184 and 78 enriched pathways were identified at p < 0.05 (Supplementary Data **S6**)  Supplementary Information 6

Genes (15): SNRPD1, HSPG2, COL4A6, NUP37, NOP58, ITGAX, TPR, CAPN6, BLM, COL13A1, TMPRSS6, NUP107, CPSF2, RANBP2, VCAN
Column: 41598_2023_28078_MOESM6_ESM.xlsx-S6C_GSEA_Clusters-Unnamed_26
Caption: cells. 184 and 78 enriched pathways were identified at p < 0.05 (Supplementary Data **S6**)  Supplementary Information 6

Genes (12): LOXL1, CAPN3, COL4A6, TUBA3C, A2M, RNF2, LAMA2, NUP107, NUP37, NUP155, NDC1, ATR
Column: 41598_2023_28078_MOESM6_ESM.xlsx-S6C_GSEA_Clusters-Unnamed_27
Caption: cells. 184 and 78 enriched pathways were identified at p < 0.05 (Supplementary Data **S6**)  Supplementary Information 6

Genes (11): POLR2K, SMC6, FBLN2, ITGB2, COL14A1, LAMB1, TLL2, THOC2, HSPA4, NDC1, SNRPF
Column: 41598_2023_28078_MOESM6_ESM.xlsx-S6C_GSEA_Clusters-Unnamed_28
Caption: cells. 184 and 78 enriched pathways were identified at p < 0.05 (Supplementary Data **S6**)  Supplementary Information 6

Genes (8): RANBP2, COL13A1, TUBB2B, COL5A3, LAMB3, CEACAM1, COL6A2, CDC40
Column: 41598_2023_28078_MOESM6_ESM.xlsx-S6C_GSEA_Clusters-Unnamed_29
Caption: cells. 184 and 78 enriched pathways were identified at p < 0.05 (Supplementary Data **S6**)  Supplementary Information 6

Genes (10): TPR, MMP8, NUP107, P3H3, SNRPE, COMP, ITGA5, POLR2B, SMC3, ITGAX
Column: 41598_2023_28078_MOESM6_ESM.xlsx-S6C_GSEA_Clusters-Unnamed_30
Caption: cells. 184 and 78 enriched pathways were identified at p < 0.05 (Supplementary Data **S6**)  Supplementary Information 6

Genes (8): ADAMTS16, TDRD1, HSPA13, COL13A1, LRP4, NUP107, COL8A2, THOC7
Column: 41598_2023_28078_MOESM6_ESM.xlsx-S6C_GSEA_Clusters-Unnamed_31
Caption: cells. 184 and 78 enriched pathways were identified at p < 0.05 (Supplementary Data **S6**)  Supplementary Information 6

Genes (7): COL6A1, MMP12, NDC1, IPO8, NUP37, COL4A6, XRCC4
Column: 41598_2023_28078_MOESM6_ESM.xlsx-S6C_GSEA_Clusters-Unnamed_32
Caption: cells. 184 and 78 enriched pathways were identified at p < 0.05 (Supplementary Data **S6**)  Supplementary Information 6

Genes (6): RANBP2, HSPB8, NUP107, COL3A1, ADAMTS9, NDC1
Column: 41598_2023_28078_MOESM6_ESM.xlsx-S6C_GSEA_Clusters-Unnamed_33
Caption: cells. 184 and 78 enriched pathways were identified at p < 0.05 (Supplementary Data **S6**)  Supplementary Information 6

Genes (5): CPSF3, COL11A1, LAMB1, MYBL1, CDKN2A
Column: 41598_2023_28078_MOESM6_ESM.xlsx-S6C_GSEA_Clusters-Unnamed_34
Caption: cells. 184 and 78 enriched pathways were identified at p < 0.05 (Supplementary Data **S6**)  Supplementary Information 6

Genes (367): PSMA5, GCN1, BZW1, KRT6A, KHDRBS1, RAB1A, NUTF2, SLC35F6, CKAP4, SH3BGRL, PRMT1, RPS7, YWHAB, EPPK1, CTSD, ESYT1, RPS27A, RPS3, TUFM, YWHAG, TRIM28, H4C1, RPL23, SURF4, RTN3, KRT14, SLC25A1, GDI2, DHX9, HNRNPH1, FKBP4, CAND1, HSD17B10, KRT2, ENO1, OSTC, FAU, CDC42, NACA, ALDOA, HNRNPM, FUBP1, VAPB, SPINT2, DLST, PRDX2, PCNA, ANXA5, RIBC2, RPL36, SPTLC1, AHNAK, CYB5R3, ECHS1, ETFA, RPLP1, TPT1, ARHGDIA, RPS18, RAB1B, TPM4, IDH2, RPL28, STIP1, MT-CO2, SLC25A5, HSPA5, RPS8, FLG2, NHERF1, CAPZB, MCM3, YWHAE, ARPC1B, HNRNPD, GOT2, DCD, FLNA, HSPA4, CFL1, LDHB, EIF5A, LSM3, KTN1, SNRPD3, ATP5F1A, RPS12, BCAP31, RAB7A, HSP90B1, HSPB1, RPS24, RPS10, PPA2, HNRNPA1, RPL12, YBX1, SF3A2, SCARB2, SSB, CALR, CPT1A, LRRC59, DARS1, PA2G4, SEC22B, RPSA, PRDX3, STARD10, CAPZA1, GNB1, SHMT2, PSMA3, RPS23, RPL14, RPL18A, RAN, COPB2, NME1, RPL7A, RPS28, CANX, XRCC5, SLC25A24, KRT9, RPL22, PSME1, ALB, RACK1, RPL17, HMGB1, RPN2, IARS1, EIF2S1, TAGLN2, NME2, NUCLEOLIN, ALDOC, RPL5, TPD52L2, EEF1D, PRDX1, ATP5F1B, RPL6, TMEM205, CCT3, PAICS, NPM1, BASP1, TUBA4A, PSMA1, EPRS1, RTN4, AHCY, PPIB, EEF1A2, COXFA4, PDIA3, SEC61B, HSPA8, KRT10, RPN1, SF3A1, RUVBL2, PGAM1, PFN1, HNRNPA3, H1-5, RPL13A, RPS25, CRABP2, MIF, PEBP1, PSMD2, S100A11, FLNB, RPS9, LGALS1, RPL8, TANC1, DHCR7, PABPC1, GAPDH, ILF2, HADHA, KRT16, PSMA4, RAB2A, RAD23B, PCBP1, EEF1G, PRDX5, DSC1, TKT, UGDH, RAB21, SLC3A2, PDIA4, PRDX6, RPS17, RPL10, LDHA, PDIA6, TPI1, SRPRB, KRT5, HDGF, CCT5, SERBP1, CD59, RPS13, RPLP2, HSP90AB1, EIF4B, PSMD14, HACD3, RPS3A, EIF4A1, MCM7, PIP, FBP1, PSMB1, SQOR, HSPD1, HNRNPA2B1, RPL19, CCT6A, KRT8, FEN1, IQGAP1, RPL29, TXN, RPL21, PKM, PREB, COPB1, ARL1, RPL13, RPL27, CCT8, COMT, RAB14, FASN, RPL18, PRKDC, PSMC1, JUP, ATP5PO, ISG15, ACTN4, SLC25A3, RPL9, PTBP1, HSPA9, HMOX2, SPCS2, TUBB, TMPO, EEF1B2, SSR4, CISD2, YWHAQ, RPS16, RPS21, ERGIC1, CYB5B, P4HB, RPL15, PCBP2, RPS4X, HSPH1, SF3B2, PGK1, RPS14, RPL3, RPS2, YWHAZ, TMX1, UBA1, CSE1L, TPM3, TUBB4B, CA12, RPL10A, XRCC6, CDIPT, AHSA1, PSMA6, G6PD, RPL35, VCP, KRT1, HNRNPU, TUBA1A, ANP32B, SYNCRIP, CLTC, ATP2A2, ATL3, RPL7, RPS19, FDFT1, PRKCSH, KRT19, CERS2, ANXA2, DDOST, RPS5, XPO1, GNAI3, RPL32, RPL30, CCT4, ABI1, ARPC4, SNRPD1, RPL23A, CCT7, IMPDH2, TUBB3, DLD, TALDO1, SFN, DSP, RPS20, RPL11, EEF2, SEC61G, SERPINH1, PFKP, SLC7A5, WDR1, RAB10, PNKD, SFPQ, RPS6, PPIA, RPL4, PHB1, MTHFD1, NONO, SCD, DSTN, HSPE1, MYH9, GPI, PRXL2A, CACYBP, AGPAT1, TXNDC5, HNRNPK, CCT2, PHB2, ATP5PB, KRT18, HSPA12B, VAPA, SET, PTMA, MDH2, PTRH2, ERP44, MYL6, TMED10, RPL27A, RPLP0, HSP90AA1
Column: 41598_2023_28078_MOESM7_ESM.xlsx-S7_Pulldown_analysis-Unnamed_7
Caption: (SBP) (MCF7-SBP-COMT) as well as the control line expressing SBP only (MCF7-SBP; see Fig. **S7**)  Supplementary Information 7

Genes (10): ITGA3, PAK1, COL3A1, PTPN1, HGFAC, SRC, ITGB1, COL1A2, ITGA2, USP8
Column: 41598_2023_Article_28078.nxml--Gene
Caption: further recognize the changes in biological processes associated with COMT overexpression in MCF7 cells. **1**  Genes and proteins involved in MET signaling deregulated in RNA-Seq and proteomics data (p-adj. < 0.05)COL1A2COL3A1PAK1USP8SRCPTPN1ITGB1ITGA2ITGA3HGFAC

Paper: PMC9870911
